Paper: PMC5279782
Source: Rummagene, which extracts columns of genes from supplementary tables. Genes are given as human symbols even where the study used another organism, and not in the table's order.

Column: pone.0171004.s006.docx-0-Gene
Caption: assays (Thermo Fischer Scientific, USA) and oligonucleotides (Sigma-Aldrich, USA) are listed in S1 and **S2**  Oligonucleotides applied in Real-Time PCR.Forward and reverse oligos applied for amplification of connective tissue growth factor (CTGF), decorin (DCN) and left-right determination factor 2 (LEFTY2). RPL13A was used as an endogenous control.(DOCX)  Click here for additional data file
Genes (6): CCN2, DCN, FOXO1, LEFTY2, RPL13A, STAT3
